Paper: PMC8192451
Gene lists read by software from the paper's tables and supplementary files (Rummagene). Names were converted to human gene symbols, whatever the organism studied; row order is not kept.

Column: NIHMS1687813-supplement-Supplementary_Tables.xlsx-Table_S2-Unnamed_23
Caption: a GWAS meta-analysis of 57 BD cohorts collected in Europe, North America and Australia (**Supplementary Table 1**)
Genes (28): ADCY2, ADD3, ANK3, CACNA1C, CD47, ERBB2, FADS2, GRIN2A, HDAC5, ITIH1, LMAN2L, MAD1L1, MRPS33, PACS1, PC, POU3F2, RPS6KA2, SCN2A, SHANK2, SRPK2, SSBP2, STARD9, STK4, SYNE1, THSD7A, TRANK1, WFDC12, ZNF592

Column: NIHMS1687813-supplement-Supplementary_Tables.xlsx-Table_S4-Supplementary_Table_4_Results_for_significant_genes_from_19576_gene-based_tests_conducted_using_MAGMA
Caption: a GWAS meta-analysis of 57 BD cohorts collected in Europe, North America and Australia (**Supplementary Table 1**)
Genes (153): ADCY2, ADD3, AGPAT1, ALAS1, ALOX5AP, ANK3, ASB16, BCL11B, BMAL1, BTN2A1, BTN3A2, CACNA1C, CACNB2, CADM2, CD47, CERS6, CLCN2, CLIC1, CNTN5, CUL4A, CWF19L1, DOCK2, EML1, FADS1, FADS2, FEN1, FKBP2, FURIN, GABBR1, GAL3ST3, GLT8D1, GNL3, GRIN2A, GRINA, GSDME, H1-5, H2AC14, H2AC16, H2BC13, H2BC15, H3C11, H3C12, H4C1, H4C13, HAPLN4, HDAC5, HROB, HTR6, INSYN2B, ITIH1, ITIH3, ITIH4, JPT1, KCNB1, KIAA1143, KIF15, LRRC57, MACROD1, MAD1L1, MARK2, MATN4, MRPS33, MSH5, MSRA, MUCL3, MUSTN1, MYRF, NCAM1, NEK4, NMB, NT5C, NT5DC2, OR2B2, OSBPL2, PACS1, PACSIN2, PALM2AKAP2, PARP10, PBRM1, PCDHA6, PCID2, PGBD1, PI3, PLEC, PLEKHA2, PLEKHA8, PLEKHO1, PRKCB, PRM2, PROZ, PRRC2A, RBMS3, RBPJL, RCOR2, RPS6KA2, SEC11A, SEMG1, SEMG2, SFMBT1, SFTA2, SH3RF3, SHANK2, SLC17A1, SLC22A7, SLC4A1, SP4, SPCS1, SPTBN2, SSBP2, STAB1, STARD7, STARD9, STIMATE, STIMATE-MUSTN1, STK4, SUMO2, SYNE1, TBC1D21, TERF2, TLR9, TMED6, TMEM108, TMEM127, TMEM258, TMUB2, TOP6BL, TRANK1, TRIM26, TRIM31, TRIM38, TRPT1, UBE2E3, UBTF, UQCC5, VPS45, VWA7, WDR73, WFDC5, WSCD2, XPNPEP1, YWHAE, ZKSCAN4, ZKSCAN8, ZNF165, ZNF318, ZNF365, ZNF445, ZNF501, ZNF592, ZSCAN12, ZSCAN16, ZSCAN2, ZSCAN31

Column: NIHMS1687813-supplement-Supplementary_Tables.xlsx-Table_S4-Unnamed_1
Caption: a GWAS meta-analysis of 57 BD cohorts collected in Europe, North America and Australia (**Supplementary Table 1**)
Genes (147): ADCY2, ADD3, AGPAT1, ALAS1, ALOX5AP, ANK3, ASB16, BCL11B, BMAL1, BTN2A1, BTN3A2, CACNA1C, CACNB2, CADM2, CD47, CERS6, CLCN2, CLIC1, CNTN5, CUL4A, CWF19L1, DOCK2, EML1, FADS1, FADS2, FEN1, FKBP2, FURIN, GABBR1, GAL3ST3, GLT8D1, GNL3, GRIN2A, GRINA, GSDME, H1-5, H2BC13, H2BC15, H3C12, HAPLN4, HDAC5, HROB, HTR6, INSYN2B, ITIH1, ITIH3, ITIH4, JPT1, KCNB1, KIAA1143, KIF15, LRRC57, MACROD1, MAD1L1, MARK2, MATN4, MRPS33, MSH5, MSRA, MUCL3, MUSTN1, MYRF, NCAM1, NEK4, NMB, NT5C, NT5DC2, OR2B2, OSBPL2, PACS1, PACSIN2, PALM2AKAP2, PARP10, PBRM1, PCDHA6, PCID2, PGBD1, PI3, PLEC, PLEKHA2, PLEKHA8, PLEKHO1, PRKCB, PRM2, PROZ, PRRC2A, RBMS3, RBPJL, RCOR2, RPS6KA2, SEC11A, SEMG1, SEMG2, SFMBT1, SFTA2, SH3RF3, SHANK2, SLC17A1, SLC22A7, SLC4A1, SP4, SPCS1, SPTBN2, SSBP2, STAB1, STARD7, STARD9, STIMATE, STIMATE-MUSTN1, STK4, SUMO2, SYNE1, TBC1D21, TERF2, TMED6, TMEM108, TMEM127, TMEM258, TMUB2, TOP6BL, TRANK1, TRIM26, TRIM31, TRIM38, TRPT1, UBE2E3, UBTF, UQCC5, VPS45, VWA7, WDR73, WFDC5, WSCD2, XPNPEP1, YWHAE, ZKSCAN4, ZKSCAN8, ZNF165, ZNF318, ZNF365, ZNF445, ZNF501, ZNF592, ZSCAN12, ZSCAN16, ZSCAN2, ZSCAN31

Column: NIHMS1687813-supplement-Supplementary_Tables.xlsx-Table_S9-Supplementary_Table_9_Significant_genes_from_TWAS_FUSION_analysis_of_13435_genes_using_gene_expression_data_from_PsychENCODE
Caption: a GWAS meta-analysis of 57 BD cohorts collected in Europe, North America and Australia (**Supplementary Table 1**)
Genes (54): ADD3, ARID5A, BTBD1, C15orf40, CINP, CSE1L, DCLK3, EDRF1, FADS1, FEN1, FURIN, GAL3ST3, GLT8D1, GLYCTK, GNL3, GOSR1, HAPLN4, HLF, HOMER1, HSD11B2, HTR6, ITPRIPL1, LMAN2L, LOC124902694, LRRC57, LYZL4, MCHR1, MMD, MRM2, MSH3, NDFIP2, NEK4, NMB, NPIPB12, NPLOC4, OSBPL2, PACSIN2, PCDHA13, PCDHB15, PCID2, PELI3, PLEKHA8, RGS6, SLPI, SPCS1, STK4, TMEM258, TRANK1, VPS45, WDR82, WIPF3, XPNPEP3, ZNF804A, ZSCAN2

Column: NIHMS1687813-supplement-Supplementary_Tables.xlsx-Table_S9-Unnamed_1
Caption: a GWAS meta-analysis of 57 BD cohorts collected in Europe, North America and Australia (**Supplementary Table 1**)
Genes (52): ADD3, ARID5A, BTBD1, C15orf40, CINP, CSE1L, DCLK3, EDRF1, FADS1, FEN1, FURIN, GAL3ST3, GLT8D1, GLYCTK, GNL3, GOSR1, HAPLN4, HLF, HOMER1, HSD11B2, HTR6, ITPRIPL1, LMAN2L, LRRC57, LYZL4, MCHR1, MMD, MRM2, MSH3, NDFIP2, NEK4, NMB, NPLOC4, OSBPL2, PACSIN2, PCDHA13, PCDHB15, PCID2, PELI3, PLEKHA8, RGS6, SLPI, SPCS1, STK4, TMEM258, TRANK1, VPS45, WDR82, WIPF3, XPNPEP3, ZNF804A, ZSCAN2

Column: NIHMS1687813-supplement-Supplementary_Tables.xlsx-Table_S10-Unnamed_1; NIHMS1687813-supplement-Supplementary_Tables.xlsx-Table_S10-Unnamed_2
Caption: a GWAS meta-analysis of 57 BD cohorts collected in Europe, North America and Australia (**Supplementary Table 1**)
Genes (62): ADD3, ADRA2B, ARID5A, ASPHD1, BAG5, BTBD1, C15orf40, CAPN3, CPD, CUL4A, DAGLA, DCLK3, FURIN, GAL3ST3, GLT8D1, GNL3, GOSR1, HAPLN4, HLF, HOMER1, HTR6, INO80E, ITIH3, LMAN2L, LRRC57, MAPK3, MCHR1, MMD, MRM2, NDFIP2, NMB, OSBPL2, PACS1, PACSIN2, PCDHA13, PCDHA9, PCDHB15, PCDHB7, PCDHGA2, PCID2, PELI3, PIGS, PLEKHA8, PLEKHO1, PSD2, PSMB4, RCOR1, SLPI, SSBP2, STAU1, STK4, TMEM219, TMEM258, TRANK1, TSSK6, TTYH3, UNC119, VPS45, WDR82, WIPF3, ZFTA, ZNF804A

Column: NIHMS1687813-supplement-Supplementary_Tables.xlsx-Table_S11-Unnamed_2
Caption: a GWAS meta-analysis of 57 BD cohorts collected in Europe, North America and Australia (**Supplementary Table 1**)
Genes (24): ADD3, CAPN3, DCLK3, FURIN, GNL3, HAPLN4, HLF, HOMER1, HTR6, LMAN2L, LRRC57, MCHR1, MMD, MRM2, NDFIP2, OSBPL2, PACS1, PACSIN2, PELI3, SLPI, STK4, TMEM258, VPS45, ZNF804A

Column: nihms-1687813.nxml--Previous_report
Caption: GWAS meta-analysis of 57 BD cohorts collected in Europe, North America and Australia (Supplementary **Table 1**)  Genome-wide significant loci for bipolar disorder from meta-analysis of 41,917 cases and 371,549 controlsLINC01748NUF2CERS6PCGEM1MDFIC2KIAA1109HOMER1KDM3BDOCK2MHCSP4MPP6PLXNA4miR124–1MSRARP1–84O15.2 (lincRNA)PLECZCCHC7TUBBP5CACNB2ADOFKBP2CUL4ABCL11BC15orf53HOMER2FURINC16orf72RPL13RTN4RL1KCNB1OSBPL2SLC25A17
Genes (29): ADCY2, ADD3, ANK3, CACNA1C, CD47, ERBB2, FADS2, GRIN2A, HDAC5, ITIH1, LMAN2L, MAD1L1, MRPS33, PACS1, PC, POU3F2, RPS6KA2, SCN2A, SHANK2, SRPK2, SSBP2, STARD9, STK4, SYNE1, TENM4, THSD7A, TRANK1, WFDC12, ZNF592

Column: nihms-1687813.nxml--Name_for_novel_locus
Genes (26): ADO, BCL11B, BLTP1, CACNB2, CERS6, CUL4A, DOCK2, FKBP2, FURIN, HAPSTR1, HLA-C, HOMER1, HOMER2, KCNB1, KDM3B, MDFIC2, MSRA, NUF2, OSBPL2, PLEC, PLXNA4, RPL13, RTN4RL1, SLC25A17, SP4, ZCCHC7
